Source: Rummagene, which extracts columns of genes from supplementary tables. Genes are given as human symbols even where the study used another organism, and not in the table's order.

Genes (19): CFH, ITIH4, GLIPR2, LRG1, TF, SHBG, AFM, CFI, ITIH3, CD14, ATRN, C3, CNTN1, ENG, F9, LEAP2, IGFBP2, NOTCH1, APOF
Column: 12876_2025_4361_MOESM1_ESM.pdf-0-Unnamed_4

Genes (9): APOL1, ACTR3, APOB, AHSP, GSTO1, F9, ATRN, LBP, CD14
Column: 12876_2025_4361_MOESM1_ESM.pdf-1-LRG1

Genes (27): C3, ITIH3, IGFBP2, AHSP, LBP, APOL1, HPD, TF, NOTCH1, LRG1, CNTN1, ITIH4, CFH, ACTR3, AFM, CFI, APOB, LEAP2, CES1, GLIPR2, ATRN, GSTO1, SHBG, ENG, CD14, F9, APOF
Column: 12876_2025_4361_MOESM4_ESM.xls-Correlations_SparCC_30proteins-Unnamed_2; 12876_2025_4361_MOESM5_ESM.docx-0-Protein_ID

Paper: PMC12574045
